Paper: PMC8224539
Source: Rummagene, which extracts columns of genes from supplementary tables. Genes are given as human symbols even where the study used another organism, and not in the table's order.

Column: v1.xml-Table_2-Gene
Genes (36): ZFHX3, APC, NOTCH3, TET1, SF3B1, PAK5, ARID1A, NSD1, RASA1, ATR, EIF4A2, NCOR1, BRD4, FAT1, CHEK1, YAP1, NOTCH1, MPL, CTNNB1, ROS1, DIS3, EPHA5, NKX3-1, HGF, SYK, WT1, CHEK2, ERBB3, KMT2C, GRIN2A, INPP4B, KRAS, TERT, BCOR, MED12, CIC
